Paper: PMC8759488
Gene lists read by software from the paper's tables and supplementary files (Rummagene). Names were converted to human gene symbols, whatever the organism studied; row order is not kept.

Column: Table2.XLSX-Sheet1-Supplemental_Table_2_Log2_normalized_transcript_counts_for_the_Nanostring_experiment_C_control_R_romidepsin_HPA_Hours_post-amputation; Table1.XLSX-Sheet1-Supplemental_Table_1_Regions_within_genes_that_were_targetted_for_Nanostring_probeset_design
Caption: Click here for additional data file
Genes (93): ADM, ADRB2, APCDD1, AREG, ATP5PB, BCOR, CBX4, CCNL2, CITED2, COQ10B, CRYAB, CTSV, CYP26A1, CYP26B1, DACT1, DDIT3, DLL1, EGR1, EHF, EZH2, FDPS, FGF9, FGFR3, FOS, FOXC1, G0S2, GADD45A, GLI3, GPIHBP1, HAS2, HEBP2, HMGCS1, HOXA13, HOXB7, HOXB9, HOXC10, HPX, HSP90AA1, HSPA1L, HSPA8, ID1, ID2, ID3, INKA2, INSIG1, INSM1, IRF1, JAG1, KAZALD1, KLF2, KRT17, LEP, MAS1, MEIS2, MMP3, MMP8, MN1, MPO, MSMO1, MVK, MYC, MYLIP, NEB, NFIB, NGFR, NOTCH1, NR2F2, NR4A1, PHLDA2, PIM3, PMEPA1, PRICKLE1, RHOU, RPL23A, RRAD, SGK1, SLC2A1, SMAD7, SNX2, SOCS1, SPRY1, SQLE, SQSTM1, TCIM, TIMP1, TTN, TXNIP, UBL4A, UMOD, VGF, WDR76, XPC, ZFP36

Column: Table6.XLSX-Sheet1-Unnamed_3
Caption: Click here for additional data file
Genes (19): ADAM23, AK9, CBX4, DES, DMD, DNAH9, ELF3, EPHA10, FGF14, FLT1, HAVCR2, KTN1, LOXHD1, MUC5B, NOTCH1, PKD1L2, PRELID3A, SLC7A7, VSIG1

Column: Table6.XLSX-Sheet1-Unnamed_4
Caption: Click here for additional data file
Genes (23): AK9, ARAP2, ATP13A3, CLEC17A, DMD, EPOP, GRIN2B, LRFN5, MUC5B, MYPN, MYT1, NOXO1, RASGRP3, RNF128, RRAD, SCN8A, SLC7A7, SOS1, SOX5, SULT1C3, TEK, TFR2, TRHDE

Column: Table6.XLSX-Sheet1-Unnamed_5
Caption: Click here for additional data file
Genes (24): APOBR, ATP13A4, CCDC146, CHGB, DDX6, DMD, G0S2, GLYAT, ITIH3, LMTK3, LRP1, MRC1, OCA2, OTOF, PSCA, RBMS1, SCN8A, SEZ6, SPEF2, SRRM3, STAB1, TCERG1L, TREX2, UNC13C

Column: Table6.XLSX-Sheet1-Unnamed_6
Caption: Click here for additional data file
Genes (21): BMP1, CDH5, CETP, CNGB1, COX8A, DMD, EGF, FGF14, GALNT3, HBB, HOXA1, KCNC1, KCNIP3, KLHDC3, LRP2, MINK1, OTOF, PARP8, SCNN1G, TRPM1, TTC24

Column: Table6.XLSX-Sheet1-Unnamed_7
Caption: Click here for additional data file
Genes (22): CD274, CFAP100, CFAP251, CRISPLD2, CYP26A1, DCHS1, DMD, DNAH6, DOC2A, EGFL7, EGR2, FGD5, FSD1, KCNC1, KIF1A, MMP19, OTOF, RAB4A, STX1A, SUDS3, TBXT, TRIM36

Column: Table5.XLSX-Sheet1-Supplemental_Table_5_Classification_of_genes_into_sigmoidal_or_biphasic_dose_response_categories_at_6_and_12_Hours_Post_Amputation_HPA
Caption: Click here for additional data file
Genes (99): ADM, ADRB2, APCDD1, AREG, ATP5PB, AXIN1, BCOR, BHLHE40, CBX4, CCNL2, CITED2, COQ10B, CRYAB, CTSV, CYP26A1, CYP26B1, DACT1, DDIT3, DLL1, DUSP5, EGR1, EHF, EIF4A3, EZH2, F2RL1, FDPS, FGF9, FGFR3, FOS, FOXC1, G0S2, GADD45A, GLI3, GPIHBP1, HAS2, HEBP2, HMGCS1, HOXA13, HOXB7, HOXB9, HOXC10, HPX, HSP90AA1, HSPA1L, HSPA8, ID1, ID2, ID3, INKA2, INSIG1, INSM1, IRF1, JAG1, KAZALD1, KLF2, KRT17, LEP, MAS1, MEIS2, MMP3, MMP8, MN1, MPO, MSMO1, MVK, MYC, MYLIP, NEB, NFIB, NGFR, NOTCH1, NR2F2, NR4A1, PHLDA2, PIM3, PMEPA1, PRICKLE1, RHOU, RPL23A, RRAD, SGK1, SLC2A1, SMAD7, SNX2, SOCS1, SOX8, SPRY1, SQLE, SQSTM1, TIMP1, TTN, TXNIP, UBL4A, UMOD, VGF, WDR76, WNT5A, XPC, ZFP36

Column: Table3.XLSX-Sheet1-Supplemental_Table_3_Benjamini_and_Hochberg_corrected_p-values_for_genes_that_were_examined_in_the_Nanostring_experiment
Caption: Click here for additional data file
Genes (96): ADM, ADRB2, APCDD1L, AREG, ATP5PB, AXIN1, BCOR, CBX4, CCNL2, CITED2, COQ10B, CRYAB, CTSV, CYP26A1, CYP26B1, DACT1, DDIT3, DLL1, DUSP5, EGR1, EIF4A3, ELF3, EPX, EZH2, F2RL1, FDPS, FGF9, FGFR3, FOS, FOXC1, G0S2, GADD45A, GLI3, GPIHBP1, HAS2, HEBP2, HMGCS1, HOXA13, HOXB7, HOXB9, HOXC10, HPX, HSPA1A, HSPA8, ID1, ID2, ID3, INKA2, INSIG1, IRF1, JAG1, KAZALD1, KLF2, KRT17, LEP, MAS1, MEIS2, MMP3, MMP8, MN1, MSMO1, MVK, MYC, MYLIP, NEB, NFIB, NGFR, NOTCH1, NR2F2, NR4A1, PHLDA2, PIM3, PMEPA1, PRICKLE1, RHOU, RPL23A, RRAD, SGK1, SLC2A1, SMAD7, SNX2, SOCS1, SOX8, SPRY1, SQLE, SQSTM1, TIMP1, TTN, TXNIP, UBL4A, UMOD, VGF, WDR76, WNT5A, XPC, ZFP36
